Paper: PMC4427847
Gene lists read by software from the paper's tables and supplementary files (Rummagene). Names were converted to human gene symbols, whatever the organism studied; row order is not kept.

Column: JO2015-847383.nxml--CD-designation
Caption: T-cells but is inducible, appearing within 24 h after stimulation and T-cell activation [17] (**Table 1**)  B-7 family of receptor ligands expressed by antigen presenting cells and various malignancies: CD cluster derivation; B7.1 known as CD80; B7.2 known as CD86; CD-28 and CD-152 present on T-naïve cells; ICOS inducible costimulatory ligand; (+) with and (−) without; CD152 also known as CTLA4 cytotoxic T lymphocytes antigen-4; PD-1 programmed death-1 also known as CD279; PD-L1 programmed death-ligand 1 known as B7-H1 or CD274; PD-L2 programmed death-ligand 2, known as CD273 or B7-DC B-7 dendritic cell; IFN-γ interferon gamma; IL-2 interleukin 2; Ref referenceCD80CD86CD274CD275CD273
Genes (5): CD274, CD80, CD86, ICOSLG, PDCD1LG2
